Paper: PMC10809474
Source: Rummagene, which extracts columns of genes from supplementary tables. Genes are given as human symbols even where the study used another organism, and not in the table's order.

Column: 12864_2024_10009_MOESM3_ESM.xlsx-Sonora-gene_name
Genes (120): CTSH, DISC1, TAFA4, FHIP1A, SH3GL2, FER1L6, FOLH1, ADK, SPACA6, RAB4A, DYNC2H1, ERCC8, KSR2, ACOT11, TEKTL1, CASP14, GCNT3, ATRNL1, IDO2, HAS1, ARID3B, DNAH12, SLC16A10, TRPM7, HABP2, FUT8, ASB14, TCIM, SUSD3, GNB5, ELOVL7, RBMS3, PHF3, DOK6, IMPDH1, GPM6A, HESX1, RNF144B, LSG1, CCSAP, POLR1D, PIK3C2G, SIPA1L2, RAB3C, PLBD1, ZRANB3, ATF7IP, RRP15, EGFLAM, FICD, LEP, GLRA3, TMEM44, MROH7, MRPS24, CD226, APPL1, AP4E1, SLC60A2, AQP3, SLC1A6, CLK3, AGA, TMEM200A, NUP133, SH3D19, TSNAX, ATP13A3, UBL7, DNAH9, PCOLCE2, HACL2, NRAP, TGFBR2, RASGRF1, MDFIC, CNTN6, APCS, GSX1, UBE2R2, DRC11, MORF4L1, ZAP70, MBNL2, R3HDM1, WNK2, CDK14, PSMC1, ZNF613, CDH7, NINJ1, TRPC1, PRRT4, SYDE1, RAB11FIP2, UBAP2, TMEM131, PDE4D, RPF2, DSEL, TGFB2, NRDE2, ZNF614, LNX2, ASB18, OR10J5, RBM28, SEMA7A, CARD19, CASP7, EYA2, NOL6, GBX2, MACIR, SPPL2A, MYO5C, DCUN1D5, SART3, ZNF432, FAM81A

Column: 12864_2024_10009_MOESM4_ESM.xlsx-Angora-gene_name
Genes (88): GALNT2, MS4A8, ANKEF1, ITGA8, ADAMTS12, ACTL9, MCHR2, FILIP1, ADAM32, KIF13A, EYA2, SGPP1, ZBTB7C, NOB1, PSMD7, NPAS2, DPF3, TOX, DNAJC10, CNTLN, DEPDC1, PTGDR2, DTNA, MS4A15, RPE65, KIAA0319, FRZB, GPLD1, VPS41, PGBD5, NCKAP1, ASAH1, MAPK10, NSMAF, NFIB, ZNF385D, LHX9, SLC45A2, OR2Z1, NEK7, MYO1F, TENT4A, NADSYN1, MRS2, IKBKB, ADD3, TENM2, RGS6, LRRTM4, C1orf198, ADAMTS10, NUP153, WWP2, ADAM7, SELENOF, SH3GLB1, PLAT, COL6A5, PCM1, FAM89A, AP3M2, FZD8, WWC1, HS2ST1, NAP1L4, ARV1, OSBPL5, ALDH5A1, CXCR4, SLC7A14, SAMD12, KIF13B, TTC13, CCDC86, XPNPEP1, ADAM9, MAPK4, BCHE, THSD7A, TBC1D8, GINS1, JMY, ME2, DHCR7, ADAMDEC1, HOMER1, STPG2, NQO1
